Source: Rummagene, which extracts columns of genes from supplementary tables. Genes are given as human symbols even where the study used another organism, and not in the table's order.

Genes (6): ATP5PF, CD1A, CD1D, F2, F3, F5
Column: jpts-27-711.nxml--Region
Caption: 0.34±0.35%N/cm2 in the R4, which corresponds to the inner side of the midfoot (p<0.05) (**Table 1**)  Comparison of foot pressure distribution between pre-test and post-test in each group (unit: % N/cm2)F1G2F2F3F4F5F6R1R2R3R4

Paper: PMC4395698
